Paper: PMC10120740
Gene lists read by software from the paper's tables and supplementary files (Rummagene). Names were converted to human gene symbols, whatever the organism studied; row order is not kept.

Column: media-6.xlsx-Table_S2-Table_S2_Gap_junction_isoform_expressions_in_dorsal_skins_of_chick_embryos
Caption: the previous study were summarized in S2 Table. The qualitative comparisons were shown in **S3 Table**  S2 Table. The expressions of gap junction isoforms in dorsal skins of chick embryos at H&H stage 31 and 35
Genes (16): GJB6, GJA8, GJD4, PANX3, GJB3, PANX2, GJA3, GJB1, GJA9, GJC1, GJD2, PANX1, GJA1, GJA5, GJC2, GJA4

Column: media-8.xlsx-Table_S3-Table_S3_Qualitative_comparisons_of_gap_junction_isoform_expressions_as_shown_in_this_and_the_earlier_study
Caption: Raw data of the measurement included in the dye coupling studies are shown in **S1 Data**  S3 Table. Qualitative comparisons of gap junction isoform expressions as shown in this and the earlier study (GSE86251)
Genes (14): GJA3, GJB1, GJA8, GJB6, GJA4, GJB3, GJB2, GJD2, GJA1, GJA10, GJA9, GJB5, GJA5, GJD4
